Gene lists read by software from the paper's tables and supplementary files (Rummagene). Names were converted to human gene symbols, whatever the organism studied; row order is not kept.

Genes (34): AGR2, AKR1C3, CD44, CDH1, CDH17, CDH5, CDX1, CEACAM5, COL4A1, CXCL1, EGFR, FABP1, FCGBP, GPX2, HOXB9, IGFBP3, IGFBP4, IGFBP5, KRT19, KRT20, KRT8, LAD1, MACROD1, MAPT, NQO1, PRSS8, RARRES2, REG1A, S100A16, S100P, SATB2, SLC6A8, TRIM2, TSPAN8
Column: oncotarget-07-59058.nxml--Gene_Name
Caption: This resulted in three mean Δranks per gene (CTC-primary tumor, CTC-metastasis, metastasis-primary tumor; Table **4**)  List of the 34 genes that made up our “CTC-specific” gene panel that proved to be reliably measurable in CTCs in a background of leukocytes [8]Mean ΔrankAGR2AKR1C3CD44CDH1CDH17CDH5CDX1CEACAM5COL4A1CXCL1EGFRFABP1FCGBPGPX2HOXB9IGFBP3IGFBP4IGFBP5KRT19KRT20KRT8LAD1MACROD1MAPTNQO1PRSS8RARRES2REG1AS100A16S100PSATB2SLC6A8TRIM2TSPAN8

Paper: PMC5312295
